Paper: PMC12321959
Source: Rummagene, which extracts columns of genes from supplementary tables. Genes are given as human symbols even where the study used another organism, and not in the table's order.

Column: BRB3-15-e70632.nxml-TABLE_1-Unnamed_21
Genes (5): CD247, CD33, CD40, CIITA, SLFN12L

Column: BRB3-15-e70632-s004.xlsx-Supplementary_table_16-Unnamed_2
Genes (76): ADGRE5, AGRN, ALCAM, ANGPTL2, ANXA1, APP, AREG, BAG6, C3, CADM1, CCL3, CCL3L3, CCL5, CD6, CD69, CD99, CDH2, CLDN11, CLEC2B, CLEC2D, CNTN1, CNTN2, COL4A5, COL6A1, COL9A3, DLL3, ENTPD1, EREG, FGF1, FLT3LG, GAS6, GRN, HBEGF, HLA-A, HLA-B, HLA-C, HLA-DMA, HLA-DMB, HLA-DOA, HLA-DOB, HLA-DPA1, HLA-DPB1, HLA-DQA1, HLA-DQA2, HLA-DQB1, HLA-DRA, HLA-DRB1, HLA-DRB5, HLA-E, HLA-F, IL16, IL1B, JAM2, JAM3, LCK, LGALS9, MAG, MDK, MIF, MPZL1, NAMPT, NCAM1, NRXN1, NRXN2, PECAM1, PSAP, PTN, PTPRC, SELPLG, SEMA4D, SPP1, TGFB1, THBS1, THBS2, THY1, TNFSF12

Column: BRB3-15-e70632-s004.xlsx-Supplementary_table_16-Unnamed_3
Genes (62): ALCAM, AXL, C3AR1, CADM1, CCR1, CD36, CD4, CD44, CD47, CD55, CD6, CD74, CD8A, CD8B, CD99, CD99L2, CDH2, CLDN11, CNTN2, DAG1, EGFR, FGFR1, FGFR2, FLT3, FPR1, GPR37, GPR37L1, HAVCR2, IL1R2, INSR, JAM2, JAM3, KLRB1, KLRC1, KLRC2, LILRB1, LILRB3, LRP1, MAG, MERTK, MPZL1, MRC1, NCAM1, NCAM2, NCR3, NLGN1, NLGN2, NLGN3, NOTCH1, NRCAM, NUCLEOLIN, PECAM1, PILRA, PLXNB1, PTPRC, PTPRZ1, SDC3, SELL, SORT1, TMIGD3, TNFRSF12A, TYRO3

Column: BRB3-15-e70632-s004.xlsx-Supplementary_table_16-Unnamed_8
Genes (31): ADGRE5, AGRN, ALCAM, APP, CD6, CD99, CHDH, CRYGC, EGF, ENTPD1, F11R, FLT3, GRN, IL16, IL1A, LCK, MAG, MIF, MPZ, NAMPT, NCAM1, PECAM1, PSAP, PTN, PTPRC, SELPLG, SEMA3F, SPP1, THBS1, THY1, TNFSF12

Column: BRB3-15-e70632-s004.xlsx-Supplementary_table_17-Unnamed_2
Genes (325): A2M, ACTR2, ADAM10, ADAM15, ADAM17, ADAM23, ADAM28, ADAM9, ADM, ADO, AGRN, AGT, ALCAM, ANG, ANGPTL2, ANGPTL4, ANOS1, ANXA1, ANXA2, APOC1, APOC2, APOE, APP, AREG, ARF1, ARF6, ARPC5, AZGP1, B2M, BAG6, BCAN, BGN, BMP7, BSG, BST1, BST2, BTLA, C1QA, C1QB, C3, CADM1, CADM3, CALM1, CALM2, CALM3, CALR, CCL2, CCL20, CCL3, CCL4, CCL5, CD14, CD1D, CD22, CD24, CD28, CD38, CD40LG, CD47, CD48, CD52, CD55, CD58, CD59, CD70, CD72, CD86, CD99, CIRBP, CKLF, CLEC11A, CLEC2B, CLEC2D, CNTN1, CNTN2, COL11A1, COL16A1, COL18A1, COL20A1, COL4A5, COL5A2, COL6A1, COL6A3, COL9A1, COL9A2, COL9A3, COPA, CRTAM, CSF1, CTHRC1, CXADR, CXCL16, CXCL8, DLL3, DRAXIN, DSCAM, EDIL3, EFEMP1, EFEMP2, EFNA1, EFNB1, ENTPD1, EREG, F11R, F12, F13A1, FABP5, FADD, FAM3C, FARP2, FASLG, FGF1, FGF11, FGF12, FGF14, FGF20, FLT3LG, FN1, GAL, GAS6, GDF11, GNAI2, GNAS, GPI, GRN, GSTP1, GZMA, GZMB, HBEGF, HEBP1, HLA-A, HLA-B, HLA-C, HLA-DMA, HLA-DMB, HLA-DOB, HLA-DPA1, HLA-DPB1, HLA-DQA1, HLA-DQA2, HLA-DQB1, HLA-DQB2, HLA-DRA, HLA-DRB1, HLA-DRB5, HLA-E, HLA-F, HMGB1, HRAS, HSP90AA1, HSP90B1, HSPA1A, HSPA4, HSPA8, ICAM1, ICAM2, ICAM3, ICOSLG, IFNG, IGF1, IGF2, IGFBP4, IL10, IL16, IL18, IL1B, IL1RAPL1, IRAK4, ITGAV, ITGB2, ITGB3BP, JAG1, JAM2, JAM3, JAML, L1CAM, LAMA4, LAMA5, LAMB2, LAMB3, LAMC1, LCK, LGALS1, LGALS3, LGALS3BP, LGALS9, LGI3, LGI4, LILRB4, LIN7C, LMAN1, LPL, LRIG1, LRIG2, LRP1B, LRPAP1, LRRC4B, LTB, LTBP3, LY86, LYZ, MAML2, MDK, MEGF10, MFGE8, MFNG, MIF, MMP2, MRC1, MYL9, NAMPT, NCAM1, NCAN, NELL2, NLGN1, NLGN2, NLGN3, NLGN4X, NPTX2, NRXN1, NRXN2, NTRK3, NUCB2, NXPH1, OLFM2, OMG, OSM, PCSK1N, PDGFA, PDGFB, PDGFC, PI16, PKM, PLAT, PLAU, PLTP, PODXL, PODXL2, POMC, PROC, PROS1, PSAP, PSEN1, PTDSS1, PTGS2, PTN, PTPN6, QDPR, RARRES2, RETN, RGMA, RGMB, RIMS2, RNASE2, RPS19, RTN4, S100A1, S100A12, S100A4, S100A8, S100A9, SDC2, SELL, SELPLG, SEMA3C, SEMA4B, SEMA4C, SEMA4D, SEMA5A, SEMA5B, SEMA6A, SEMA6B, SEMA6D, SEMA7A, SERPINA1, SERPINE1, SERPINE2, SERPINF1, SERPING1, SFTPD, SIRPA, SIRPG, SLC6A8, SLIT1, SLITRK2, SLITRK3, SNCA, SORBS1, SPARC, SPINT1, SPN, SPON2, SPP1, SPTAN1, ST6GAL1, TCN2, TCTN1, TF, TFPI, TGFA, TGFB1, TGS1, THBS1, THBS2, THY1, TIMP1, TIMP2, TIMP3, TLN1, TNC, TNF, TNFSF10, TNFSF12, TNFSF13, TNFSF13B, TNFSF14, TNFSF9, TXLNA, VCAN, VCL, VEGFA, VEGFB, VIM, WNT5A, YBX1

Column: BRB3-15-e70632-s004.xlsx-Supplementary_table_17-Unnamed_3
Genes (311): ABCA1, ACTR2, ADAM22, ADAM23, ADCY7, ADCYAP1R1, ADGRE2, ADGRE5, ADORA1, ADORA3, ADRB2, ADRB3, ALOX5, AMFR, ANTXR1, APLP1, APLP2, AQP1, ASGR1, ATP1A3, AXL, BMPR2, C1QBP, C3AR1, C5AR1, CADM1, CALCRL, CANX, CAP1, CAV1, CCR1, CCR5, CCR6, CCRL2, CD151, CD163, CD180, CD19, CD1A, CD1C, CD2, CD22, CD226, CD244, CD247, CD27, CD28, CD300LF, CD33, CD36, CD3D, CD3G, CD4, CD40, CD44, CD46, CD47, CD5, CD53, CD6, CD63, CD68, CD69, CD70, CD72, CD74, CD79A, CD81, CD82, CD86, CD8A, CD8B, CD9, CD93, CD99L2, CDH10, CDH11, CDH2, CELSR2, CHL1, CLEC12A, CLEC2D, CMKLR1, CNR1, CNTN1, CRTAM, CSF2RA, CSF3R, CSPG4, CTLA4, CXADR, CXCR3, CXCR4, CXCR6, DAG1, DCBLD2, DCC, DDR1, DYSF, EDNRB, EGFR, ENG, EPHA4, EPHB1, EPHB2, ERAP1, ERBB3, F2R, F3, FAS, FGFR1, FGFR2, FLOT1, FLT3, FPR1, FPR2, FPR3, FZD3, GPC1, GPC2, GPIHBP1, GPNMB, GPR171, GPR37, GPR37L1, GPR84, GRM3, HAVCR2, HLA-DPA1, HLA-DPB1, ICOS, IFITM1, IGF1R, IGF2R, IL17RC, IL18BP, IL1RAPL1, IL2RG, IL6R, INSR, ITGA1, ITGA2, ITGA4, ITGA5, ITGA6, ITGA7, ITGAL, ITGAM, ITGAV, ITGAX, ITGB1, ITGB2, ITGB5, ITGB8, JAML, JMJD6, KCND2, KCNJ10, KCNQ1, KCNQ3, KLRB1, KLRC1, KLRC2, KLRD1, KLRF1, LAG3, LAIR1, LAMP1, LIFR, LILRA1, LILRA4, LILRB1, LILRB2, LILRB3, LINGO1, LPAR3, LPP, LRP1, LRP10, LRP2, LRP4, LRP6, LTBR, LY96, MAG, MCAM, MCFD2, MERTK, MFAP3L, MRC2, MYLK, NCAM2, NCR3, NCSTN, NEO1, NGFR, NLGN1, NLGN2, NLGN3, NOTCH1, NOTCH2, NPTXR, NRCAM, NRP1, NRP2, NRXN1, NRXN2, NT5E, NUCLEOLIN, P2RY12, P2RY6, PDCD1, PDE1A, PDE1C, PDGFRA, PECAM1, PILRA, PILRB, PLAUR, PLD1, PLD2, PLXDC2, PLXNA1, PLXNA2, PLXNA3, PLXNA4, PLXNB1, PLXNB2, PLXNB3, PLXNC1, PODXL, PROCR, PTGDR, PTGER2, PTGER4, PTK7, PTPRA, PTPRC, PTPRD, PTPRF, PTPRJ, PTPRK, PTPRS, PTPRZ1, RAMP1, RAMP2, RAMP3, RHBDF2, ROBO1, ROBO2, ROBO3, RPSA, RXRA, RYK, S1PR4, S1PR5, SCARB1, SCARF1, SDC2, SDC3, SELL, SEMA4C, SIGIRR, SIGLEC1, SIGLEC10, SIRPA, SIRPG, SLC16A1, SLC1A5, SMAP1, SORL1, SORT1, SPN, ST14, STAB1, STX1A, STX3, STX4, TFRC, THBD, THY1, TLR1, TLR2, TLR4, TLR6, TLR7, TMEM67, TMIGD3, TNFRSF10B, TNFRSF12A, TNFRSF13B, TNFRSF13C, TNFRSF14, TNFRSF19, TNFRSF1A, TNFRSF1B, TNFRSF21, TNFRSF25, TRADD, TREM1, TREM2, TRPM2, TSPAN12, TSPAN14, TSPAN15, TSPAN17, TSPAN5, TYRO3, UNC5B, VANGL2, VLDLR

Column: BRB3-15-e70632-s004.xlsx-Supplementary_table_18-Table_S18_Representative_genes_in_6_identified_metaprograms
Genes (231): ACTN2, ADGRE5, AK4, ALPK2, APOBEC3G, APTX, AQP5, ASIC1, ASS1, ATP1A2, B2M, BCHE, BEX3, BLK, BST2, C12orf57, C1QTNF3, C6orf15, CAAP1, CCL5, CCL8, CD3D, CD7, CD8B, CD96, CDC42EP4, CDCA7L, CDH2, CDK6, CISH, CMPK2, COL23A1, COL3A1, COL9A3, CORO2B, COX7A1, CPXM2, CRIP2, CRYBA4, CSAG1, CSF1, CST7, CTAG2, CXCL10, CXCL11, CXCL3, CXCL9, CYTL1, DCT, DIO2, DLG1, DNAJA1, DPP4, EDN3, EGFLAM, EGFR, ELOVL1, ELOVL2, EOMES, ETV7, FABP5, FABP7, FGF22, FLT3LG, FMOD, FOXP3, FXYD6, G0S2, GABRA2, GATA2, GATM, GBP1, GBP2, GBP4, GBP5, GDF3, GNAS, GPD1, GPR25, GZMH, H1-0, HCAR2, HERC5, HIP1, HLA-B, HMGN2, HOPX, HS3ST1, HTR2A, ID4, IDO1, IFI27, IFI30, IFI44L, IFI6, IFIH1, IFIT1, IFIT2, IFITM1, IFITM3, IFNG, IFT74, IL18RAP, IL4, IL4I1, INHBA, IRF1, IRF7, ISG15, ISG20, ITK, KIRREL3, KLHDC8A, KLRB1, KLRD1, LAX1, LGALS3BP, LGMN, LGR6, LHFPL6, LIMCH1, LRRN3, LUZP2, LY6E, MAP3K7CL, MEDAG, MFAP4, MFGE8, MGP, MLKL, MNDA, MOXD1, MT-ND4L, MX1, MX2, MYH15, NCAN, NDUFB6, NEFL, NEFM, NFIA, NFKBIA, NGRN, NKG7, NPTX2, NPY, NXPH1, OAS1, OASL, PCSK2, PDGFRB, PGAM2, PID1, PKIB, PLAA, PLAAT4, PLPP3, PPDPF, PPP1R1B, PRDM1, PRELP, PRF1, PROK2, PSMB9, RAB37, RAB42, RASGRP1, RCAN2, RHOH, RHOU, RIGI, RIPOR2, RLN1, ROBO2, RORA, RPH3A, RPL28, RPLP1, RPS12, RSAD2, RSPO2, S100A8, S1PR4, SAMD3, SCGN, SELENOW, SERPING1, SFRP4, SIT1, SLC10A4, SLC13A3, SLC18A1, SLC6A1, SLC6A11, SLC6A13, SLFN12L, SMOC1, SMU1, SOCS1, SOCS2, SRPX, ST3GAL4, ST8SIA5, STAT1, STXBP6, SYTL3, TAC3, TAP1, TC2N, THBS1, THSD4, TIMP4, TMEM171, TNFRSF11B, TNFRSF21, TNFSF10, TNIK, TOPORS, TRIL, TSC22D1, TUBA1B, TXK, TZMP1, USP18, VAMP5, VCAM1, VSTM2A, WARS1, ZMAT4, ZNF385D, ZNF80

Column: BRB3-15-e70632-s004.xlsx-Supplementary_table_18-Unnamed_1
Genes (307): ABCA8, ACAP1, ACKR3, ACTA2, ACY3, ADAMTS14, ADD3, ADGRV1, AGT, AHNAK, AKR1C3, ALDH1L1, AMD1, AMER2, ANKRD10, ANPEP, ANXA1, ANXA2, APLNR, AQP1, AQP3, AQP4, ART3, ATP1B2, B3GNT5, BANK1, BATF, BMERB1, C10orf90, C1QTNF1, C1R, C1S, C6orf141, CA2, CADM4, CAMK2N1, CAVIN1, CAVIN3, CCDC80, CCL2, CD2, CD38, CD3E, CD44, CD48, CD5, CD52, CD69, CD70, CD79A, CD99, CDX2, CES1, CFAP126, CFAP144, CFAP276, CFP, CHI3L1, CHI3L2, CHL1, CITED1, CLCF1, CLEC5A, CLEC9A, CLIC3, CLIC4, CLU, CNN1, CNN3, COL28A1, COL4A3, COL4A5, COL5A3, COL8A1, CP, CPNE6, CPS1, CPXM1, CRB2, CRIP1, CRTAM, CRYAB, CSRP2, CST3, CTSW, CXCL13, CXCL14, CXCL5, CXCR3, CYB5R2, CYP1B1, CYP4F22, DAAM2, DCHS2, DCLK1, DDR1, DEPP1, DES, DIPK1C, DIRAS3, DKK1, DKK3, DLC1, DNAH7, DNAJC22, DRAXIN, DTNA, DUSP2, EDNRB, EFEMP1, ELN, EMP3, ENDOD1, EPCIP, EPHA1, ETNPPL, F13A1, F3, FAM107A, FASLG, FBXO32, FGF1, FKBP10, FLNC, FN3K, FRMD5, FTH1, GALNT15, GAP43, GCSH, GFAP, GFI1, GJA1, GJB2, GPC1, GPM6B, GPR171, GPR37, GRAP2, GZMA, GZMB, GZMK, GZMM, H3C10, HAP1, HBEGF, HEPACAM, HEPN1, HP, HPN, HSD11B1, HSPB6, HSPB8, IBSP, IFIT3, IGFBP6, IGFBP7, IGFN1, IL1R1, IL7R, ISLR, ITGA2, ITGBL1, JAG1, JAM3, KCNIP1, KCNJ16, KCNN3, KLF5, LEFTY2, LIF, LMNA, LPAR1, LRATD1, LRRC2, LTF, LYPD1, MAP1LC3C, MGST1, MLC1, MMP10, MMP28, MMP7, MS4A4A, MT-ATP8, MT1A, MT1E, MT1F, MT1G, MT1H, MT1M, MT1X, MT2A, MT3, MXRA8, MYL9, NACC2, NAMPT, NMB, NMRK2, NNMT, NRP2, NTRK2, OCIAD2, OLFM2, P2RY10, PAMR1, PAQR6, PAQR8, PCDH10, PCDH9, PCP4, PDE1C, PDLIM4, PEA15, PHLDA1, PHYHIPL, PI16, PI3, PLA2G2A, PLA2G5, PLAAT3, PLAC8, PLAU, PLP2, PLTP, PON2, POPDC3, POSTN, PRRG1, PRSS23, PTGER2, PTPRCAP, PTX3, PYHIN1, RAMP1, RASL12, RCAN1, RDH10, RGCC, RGL4, RGMA, RHBDL2, RNF180, RNF19A, S100A11, S100A3, S100A6, S100P, SAA1, SAA2, SCN1A, SDC2, SDS, SEMA7A, SERPINI1, SLAMF6, SLC1A2, SLC1A3, SLC4A1, SLC4A4, SLC6A9, SLN, SLPI, SNCG, SOD2, SOWAHA, SPARC, SPARCL1, SPINK2, SPOCD1, SPOCK2, SPON1, SPX, SYNJ2, TACSTD2, TAGLN, TAGLN2, TBC1D10C, TDO2, TIGIT, TIMP3, TKTL1, TMEM200A, TMEM229A, TMEM63A, TMOD1, TMT1B, TNC, TNFRSF12A, TNFSF14, TOGARAM2, TPD52L1, TRAT1, TRIM47, TRIM9, TSC22D3, TSPAN19, TSPAN3, TTYH1, TUBA1C, TUBA4A, USH1C, WWTR1, ZDHHC9, ZNF683, ZYX

Column: BRB3-15-e70632-s004.xlsx-Supplementary_table_18-Unnamed_2
Genes (391): ABCA1, ABHD5, ACP7, ACTG1, ACTG2, ADGRF3, ADM, AEBP1, AGXT, AKAP12, ALB, ALDOA, ALDOC, ALOX15B, ANGPTL4, ANKRD28, ANKRD37, APLN, AREG, ARF4, ARFGEF3, ARG2, ARHGAP21, ARL4C, ASNS, ASPHD1, ATF5, ATG9B, ATP1B1, ATP6V0D2, AZGP1, BGN, BHLHE40, BHLHE41, BIRC3, BNIP3, BNIP3L, BPI, CA12, CA9, CABP1, CALB1, CALD1, CALU, CAMKV, CAV1, CAV2, CCDC3, CCL18, CCN5, CCR7, CD109, CD163L1, CD28, CDH15, CDKN1A, CDKN1C, CDON, CEBPB, CFD, CHAC1, CHPF, CIMAP3, CITED2, CLCA4, CLDN1, CLEC3B, CLIC5, CNGA3, CNN2, COL11A1, COL2A1, COL5A1, COL5A2, COL6A2, COLQ, COX4I2, COXFA4L2, CPE, CPEB1, CRABP2, CRYGS, CXXC5, DDIT3, DDIT4, DDIT4L, DERL3, DLK1, DMBX1, DNAH11, DNAJB9, DUSP4, DUSP5, DUSP9, ECE1, EDN1, EEF1A1, EEIG1, EFNA1, EGLN3, ELL2, EMP1, ENO1, ENO2, ENTHD1, EPAS1, EPHA5, EPO, EPS8L2, ERO1A, ERRFI1, ESPN, ESR2, FAM110C, FAM162A, FAM180A, FAM43A, FAT4, FGFBP2, FGFR1, FHL2, FIBCD1, FKBP11, FKBP9, FLNA, FLT4, FN1, FOSL2, FOXF1, FRMD3, FRZB, GABRD, GAD1, GADD45A, GAL, GALR1, GAPDH, GBE1, GDF15, GDNF, GEM, GLUL, GLYATL2, GPI, GPNMB, GPRC5A, GRIN2C, GSTM1, H2AB1, H2AC6, H4C8, HAS1, HERPUD1, HILPDA, HK2, HMGA1, HMGA2, HMOX1, HOXB9, HPGD, HSD11B2, HSP90B1, HSPA5, HYCC1, ICAM1, ICOS, ID2, IFNE, IFRD1, IGFBP2, IGFBP3, IGFBP5, IL11, IL18R1, IL1A, IL1R2, IL1RAP, IL32, IL33, IL33R, IL36B, IL6, INHA, IP6K3, IRF4, ITGB7, ITPKB, JAKMIP3, JAML, KCTD4, KDM7A, KISS1R, KIT, KRT16, L1CAM, LAPTM4B, LARP6, LBH, LDHA, LGALS3, LIFR, LOX, LOXL2, LRP2, LTB, LURAP1L, MAFB, MAP7D2, MBNL2, MCF2, MCTP2, MEGF10, MEST, MIF, MMP19, MMP9, MT-ND2, MT-ND4, MTSS2, MUC3A, MYLK, MYOD1, NACAD, NCOR2, NDRG1, NECTIN1, NECTIN4, NFASC, NIPAL4, NKX2-8, NOG, NOL3, NPTX1, NPW, NR0B1, NR2E1, NRIP2, NRN1, NT5C3A, NUPR1, NXPH4, OBSL1, OLFM1, OLFML2A, OR2L13, OTUD1, P4HB, PACS2, PADI2, PAM, PAQR9, PCDHA5, PCK1, PCOLCE2, PCSK1, PDE10A, PDIA4, PDK1, PDLIM3, PFKFB3, PFKFB4, PGK1, PGM2L1, PHACTR3, PHGDH, PHLDA2, PHLDA3, PIM1, PIM3, PLA2G4C, PLEKHF1, PLEKHH2, PLOD2, PMAIP1, PNCK, POU2AF1, PPDPFL, PPL, PPP1R27, PPP1R3C, PRCD, PRICKLE1, PRIMA1, PRSS35, PRUNE2, PSAT1, PTGDS, PTGS2, PTHLH, PTPN13, PTPRD, PTPRF, PTPRN, RGS17, RLN2, RNF144A, RNF187, RPL10, RPL13, RPS19, RPS27, RPS4Y1, RXRG, S100A1, S100A10, SCARB1, SCG2, SCN9A, SEMA3E, SERPINA5, SERPINB2, SERPINE1, SESN2, SH3TC2, SKAP1, SLAMF9, SLC16A1, SLC16A10, SLC22A3, SLC25A4, SLC2A1, SLC2A3, SLC40A1, SLC47A2, SLC6A6, SLC6A8, SLC7A11, SLC7A5, SLCO4A1, SMIM3, SMOC2, SOST, SOX7, SPINK1, SPOCK1, SQSTM1, SREBF1, STC1, STC2, SULF2, SUSD2, SVIP, SYTL2, TDRD9, TENT5A, TFPI, TFPI2, TFRC, TGFBI, TGFBR3, TGM2, TH, THBS2, THRA, TIMP1, TLL2, TM4SF1, TMEM114, TMEM151A, TMEM158, TMEM45A, TMIGD2, TNFSF15, TPI1, TPPP3, TPRN, TPSAB1, TPSB2, TPSD1, TPT1, TRAF1, TREM1, TRIB3, TRIM2, TSC22D2, TSLP, TTC9B, UCN2, UPP1, VEGFA, VGF, VIM, VWA1, WNT16, WNT2, WSB1, XCL2, XIRP1, ZBED8L, ZNF395, ZNF804B

Column: BRB3-15-e70632-s004.xlsx-Supplementary_table_18-Unnamed_3
Genes (307): ACTA1, ACTB, ACTC1, ACTL6B, ADAMTS4, AFAP1, AKAP6, AKNAD1, ANK3, ANKS1B, ANO4, AOPEP, APBB1, APLP1, APP, ARL4D, ARX, ASIC4, ASPDH, ATAT1, ATP1A3, ATP6V0C, ATP8A1, BCL11B, BCL2L14, BEX2, BEX5, BHLHE22, BOK, BTG1, C11orf87, C21orf91, CACNA1E, CACNA2D1, CACNA2D2, CADM3, CADPS, CALB2, CAMK4, CARMIL2, CBLB, CBLN4, CCDC141, CCL23, CD24, CD79B, CDC42EP2, CDCA7, CDH7, CDK5R1, CDO1, CELF3, CELF4, CEMIP2, CFL2, CHD7, CHGB, CHRM5, CHRNA1, CHRNA3, CHRNA4, CKB, CLASP2, CLIP3, CLSTN2, CNTN2, COBL, COMP, CPA3, CRABP1, CRMP1, CRYBG3, CSRNP3, DACH1, DAPL1, DBN1, DCC, DCX, DEFB1, DISP3, DIXDC1, DLGAP1, DLX1, DLX2, DLX5, DLX6, DNAH17, DNAJC6, DOP1B, DPYSL2, DPYSL3, DPYSL5, DUSP26, DYNC1I1, DYSF, EBF1, EBF2, EBF3, ELAVL3, ELAVL4, EPHA3, EPHA7, ERBB4, FABP6, FAM124A, FAM131C, FAM171A1, FAXDC2, FNBP1L, FTCD, GABARAP, GAD2, GADD45G, GDAP1L1, GDI1, GLCCI1, GNAO1, GNG3, GPC2, GPC3, GPM6A, GPR22, GRIA4, GRM7, GSTA4, HES6, HMGB1, HOXB5, HRK, HSPA2, ID1, IGSF3, IGSF8, INA, INSM1, KCNA5, KCNE4, KCNN2, KDM5B, KDR, KIF5C, KLHL35, KRT9, LHX1, LMO1, LMO3, LMO4, LY6H, LY9, MAGEC2, MAGI1, MAP1B, MAP1LC3A, MAPT, MARCKSL1, MARCO, MDGA1, MEIS2, MFAP2, MGAT4C, MID1IP1, MLLT11, MLLT3, MPP7, MYT1L, NCAM1, NDRG4, NDST4, NEGR1, NEUROD1, NEUROD2, NEUROD4, NEUROD6, NFIB, NFIX, NGB, NGFR, NHLH1, NHLH2, NICOL1, NNAT, NPAS4, NPTXR, NR4A2, NREP, NSG1, NSG2, NTRK1, OPTC, OPTN, OTP, PAFAH1B3, PAK3, PAX2, PCBP4, PDE1A, PDE4D, PEBP1, PEG10, PGAP1, PIK3R3, PKIA, PLCL1, PLK2, PLS3, PLXNA2, PLXNA4, PMEL, PODXL2, PPP2R2B, PRDX2, PRKCQ, PROC, PROX1, PRSS12, PTMS, PTPRS, RAB3A, RAC3, RASD1, RBFOX2, RBFOX3, RBP1, RGMB, RIMS2, RIT2, RND3, ROBO1, ROBO3, RORB, RPRM, RPRML, RRAD, RTL8C, RTN1, SCG5, SCML4, SEMA3C, SEZ6, SEZ6L, SEZ6L2, SH2D2A, SH3BP5, SH3GL3, SHISA2, SLA2, SLC17A6, SLC17A8, SLC18A2, SLC32A1, SLC38A1, SMIM18, SMIM43, SNAP25, SNCB, SNTG1, SOX11, SOX4, SP9, SPON2, SRRM4, SST, SSTR2, ST18, STAT4, STMN1, STMN2, STMN4, SV2B, SYNPR, SYT1, SYT4, SYT5, TAFA1, TAGLN3, TCF4, TCHH, TFAP2B, THSD7A, TIAM2, TMCC2, TMEM130, TMEM139, TMEM31, TMEM59L, TMSB10, TMTC2, TMTC4, TOX, TSHR, TSHZ2, TSPAN13, TTC3, TUBA1A, TUBB, TUBB2A, TUBB2B, TUBB3, TXNIP, UCHL1, VIPR2, WSCD2, YWHAQ, ZFAND5, ZNF428, ZNF536, ZNF704

Column: BRB3-15-e70632-s004.xlsx-Supplementary_table_18-Unnamed_4
Genes (626): A2M, ABCA6, ABCB1, ABCC11, ABCG2, ACE, ACP5, ADAM11, ADAMTS1, ADAMTS8, ADARB2, ADGRF5, ADGRG3, ADGRL3, ADGRL4, ADIRF, ADM5, ADORA2A, AHI1, AIF1, AJAP1, AK5, ALDH1A1, ALKAL2, ANGPT2, ANK2, ANLN, APOLD1, ARC, ARHGAP29, ARL6IP1, ARPP21, ASF1B, ASPM, ATAD2, ATF3, ATP8A2, AURKA, AURKB, AXL, BAG3, BAIAP3, BARHL1, BGLAP, BIRC5, BOC, BPIFB2, BTBD16, BTG2, BUB1, C11orf96, C12orf75, C1QA, C1QB, C1QC, C1orf162, C1orf198, C21orf58, C6orf118, C7, CA4, CACNA1B, CALCRL, CAMK2A, CAPN3, CAVIN2, CCK, CCL20, CCL3, CCN1, CCN2, CCNA1, CCNA2, CCNB1, CCNB2, CCNE2, CCNI2, CCR4, CCR6, CCT6A, CD14, CD207, CD27, CD36, CD3G, CD40LG, CD6, CD93, CDA, CDC20, CDC25B, CDC42EP3, CDCA2, CDCA3, CDCA5, CDCA8, CDH5, CDH8, CDK1, CDKL2, CDKN2C, CDKN3, CEACAM3, CEBPD, CEMIP, CENPA, CENPE, CENPF, CENPH, CENPK, CENPM, CENPU, CENPV, CHCHD2, CHD5, CHIC2, CHIT1, CHORDC1, CHRM3, CHST1, CKAP2, CKAP2L, CKMT1A, CKS1B, CKS2, CLDN5, CLDND1, CLEC14A, CLEC2B, CLSPN, CNDP1, CNTN3, CNTN5, CNTN6, COL1A1, COL4A1, COL4A2, CORO1A, CORO6, CREB5, CREG2, CREM, CRYBG2, CRYM, CSF2, CTLA4, CTNNA2, CX3CR1, CXCL12, CXCL2, CXCR4, CXCR5, CXCR6, CYP26A1, DAB2, DBF4, DBNDD2, DCN, DHFR, DHRS9, DIPK2B, DLG2, DLGAP5, DMP1, DNAJA4, DNAJB1, DNAJB4, DNASE1L3, DNM1, DOCK9, DOK2, DPEP1, DPP6, DRC2, DTL, DTYMK, DUSP1, DYNC2I2, ECT2, EDIL3, EFHD1, EGR1, EGR2, EGR3, EGR4, EIF4A3, ELOVL7, ENPP2, ERMN, ERN1, ESAM, ESCO2, ETS1, EZH2, FABP4, FAM111B, FAM181B, FAM229B, FBN1, FCER1A, FCGR1A, FCMR, FGF17, FGFR2, FHL1, FIP1L1, FLT1, FOLR2, FOS, FOSB, FOXM1, FOXN4, FRAS1, FRK, FTL, GABRA4, GABRG2, GADD45B, GAS1, GATA3, GGH, GGT5, GIMAP7, GINS2, GJB1, GLA, GLTP, GNG11, GNG4, GNLY, GPIHBP1, GPR34, GPR68, GPSM2, GREB1L, GRIN1, GRIN2A, GRIN2B, GTSE1, H1-2, H1-3, H1-4, H1-5, H2AC11, H2AC12, H2AC13, H2AC15, H2AC16, H2AC17, H2AC21, H2AC4, H2AC8, H2AX, H2AZ1, H2BC11, H2BC18, H2BC9, H3C11, H3C12, H3C2, H3C3, H3C7, H3C8, H4C13, H4C2, H4C3, H4C4, H4C6, HAMP, HBA1, HBA2, HBB, HCAR3, HDC, HES1, HES4, HES5, HIGD1B, HJURP, HLA-DMB, HMGB2, HMGB3, HMMR, HMSD, HOXA7, HOXB2, HOXD1, HSP90AA1, HSPA1A, HSPA1B, HSPA6, HSPA8, HSPB1, HSPD1, HSPE1, HSPG2, HSPH1, ICAM3, IER2, IER5, IER5L, IFITM2, IGFBP4, IL12B, IL12RB2, IL13RA2, IL2, IL21, IL22, IL22RA2, IL23R, IL2RG, INPP4B, ITGA1, ITIH5, JCAD, JUN, JUNB, JUND, KCNH1, KCNJ4, KCNMA1, KCNT1, KIF14, KIF20A, KIF2C, KIF4A, KIF6, KIFC1, KIFC2, KIR3DL2, KLF10, KLF2, KLF4, KLF6, KLK6, KNL1, KPNA2, KRT8, KRT86, LAG3, LAIR2, LAMP3, LANCL2, LCK, LCP1, LEF1, LGALS1, LHPP, LMNB1, LNX1, LRP1B, LRRC7, LSP1, LTA, LUM, MAD2L1, MAFF, MAG, MAGI2, MAPK8IP1, MASP1, MATN4, MBP, MCF2L2, MCM4, MCM7, MDK, MELTF, MET, MKI67, MMP12, MOBP, MSMP, MSTN, MT-ATP6, MT-CO1, MT-CO2, MT-ND3, MT-ND6, MTUS1, MXD1, MXD3, MYADM, MYCT1, MYL12A, MYO1E, MZB1, N4BP3, NALCN, NCALD, NCAPG, NDC80, NDST3, NECAB1, NEK2, NELL1, NEUROG1, NFKBIZ, NIPSNAP2, NKD1, NKX6-2, NMU, NPPC, NQO1, NR4A1, NRGN, NRXN3, NUF2, NUSAP1, ODC1, OGN, OLFML3, ONECUT1, ORC6, OSR1, OTUD7A, OVGP1, PACSIN1, PAICS, PAQR4, PBK, PCDH17, PCLO, PCNA, PDIA2, PDLIM1, PDYN, PENK, PEX5L, PGF, PGLYRP2, PHKG1, PIEZO2, PIF1, PIM2, PIMREG, PKD1, PKMYT1, PLAC9, PLCG2, PLCH2, PLK1, PMCH, PNMA2, PNOC, PPAT, PPBP, PPP1R14A, PPP1R15A, PPP1R17, PPP2R2C, PRC1, PRSS3, PRSS53, PSPH, PSRC1, PTGDR, PTGER4, PTH1R, PTN, PTTG1, QDPR, RAB26, RAC2, RACGAP1, RAD21, RAD51AP1, RAMP2, RARRES2, RASAL1, RASGRP3, RASL11B, RBFOX1, RBKS, RBM11, RERGL, RETN, RGS2, RGS4, RGS5, RHOB, RNASE1, RNASE2, RNASET2, RND2, RNF144B, ROBO4, RPL26, RPS10, RPS17, RPS18, RPS6, RRM2, RYR2, S100A4, SACK1D, SCFD2, SCGB3A1, SCIN, SCN7A, SEC14L5, SEC61G, SELENOP, SERHL2, SERPINH1, SGCB, SGO1, SGO2, SH2D1A, SHISA8, SIRPG, SLAMF1, SLAMF7, SLC14A1, SLC17A7, SLC24A5, SLC35F3, SLC38A5, SLC45A3, SLC5A3, SLC6A15, SLC8A2, SLCO1A2, SLCO3A1, SMC2, SMC4, SNAP91, SNORC, SOCS3, SOX9, SPC25, SPHKAP, SPINK8, SPP1, SPRY1, SPRY4, SRARP, SRP72, STAB1, STK17B, SUMF2, SUN2, SYCP3, SYN2, SYNE2, SYT7, SYTL1, TAC1, TAGAP, TAS2R30, TCEAL2, TCEAL7, TCEAL9, TCIM, TDRD6, TENM1, TENM3, TENT5C, TESPA1, TGFBR3L, TGM1, THBD, THEMIS, TIE1, TIMD4, TJP2, TK1, TM4SF18, TM4SF19, TMEM100, TMEM106C, TMEM107, TMEM144, TMEM178A, TMEM204, TMEM244, TMEM74B, TMEM98, TMIGD3, TMSB4X, TNF, TNFAIP3, TNFRSF25, TNFRSF4, TNFRSF9, TNFSF18, TNIP3, TOB1, TOP2A, TPM2, TPX2, TREM2, TRIB1, TROAP, TRPM6, TSPYL2, TTK, TTLL7, TTN, TUBB4B, TYMS, UBC, UBE2C, UBE2S, UBE2T, UHRF1, UNC5A, UNC5C, UNC5D, USP31, USP46, VSIG4, VSIR, VSNL1, VWF, VXN, YWHAG, ZAP70, ZC3H12A, ZFAND2A, ZFP36, ZFP36L1, ZFP36L2, ZNF385B, ZWINT

Column: BRB3-15-e70632-s004.xlsx-Supplementary_table_18-Unnamed_5
Genes (481): ABCA2, ABCA9, ACAP3, ACAT2, ACHE, ADAM32, ADCY5, ADGRB1, ADGRG1, AGAP1, AIF1L, ALDH1A3, AMH, AMOTL2, ANGPTL2, ANKRD18B, ANKRD36C, ANKRD65, ANKUB1, ANXA2R, ANXA6, APC2, APCDD1, APOBEC3D, APOBEC3H, APOD, ARAP2, ARHGAP23, ARHGAP5, ARHGEF4, ARL4A, ARRDC4, ASCL1, ASPA, ASPRV1, ATCAY, ATP10B, ATP6V0E2, B3GAT1, B4GALNT4, BAALC, BACE1, BAMBI, BCAN, BCAS1, BCAT1, BEX1, BMP7, BMPER, BTBD17, BZW2, C1QL1, C1QL4, C1orf56, C20orf204, C2orf80, CA10, CA14, CACNG4, CADM2, CAPN5, CBR1, CCDC39, CCL19, CCN4, CCND1, CCND2, CD160, CD177, CD22, CD320, CD82, CD9, CDC42BPA, CDC42EP1, CDH1, CDH13, CDH19, CDH3, CDH6, CDK18, CELSR2, CERCAM, CFAP43, CHADL, CHMP1B, CLDN11, CLEC2D, CLIC6, CLVS2, CMTM5, CNP, CNR1, CNTFR, CNTN1, COL16A1, COL18A1, COL1A2, COL20A1, COL6A1, COL9A1, COLGALT2, COTL1, CPM, CPNE7, CRB1, CSMD1, CSN1S1, CSPG4, CSPG5, CSRP1, CTHRC1, CTNNA3, CTNND2, CTSK, CTXND1, CYP27A1, CYP51A1, DACT2, DBI, DCLK2, DDN, DGKB, DHCR24, DIRAS2, DLL1, DLL3, DMRT2, DNAH10, DNER, DNM3, DSEL, DST, DTHD1, DUSP6, DYNLL1, ENAH, ENC1, ENPP6, EPHB1, EPN2, ERBB3, ETV1, FA2H, FABP3, FADS2, FAIM2, FAM107B, FAM13C, FBLN1, FBLN2, FCER2, FCGBP, FCGR2B, FCRLA, FDFT1, FERMT1, FEZ1, FFAR3, FGF12, FGF3, FIBIN, FLT3, FSCN1, FXYD1, FXYD7, FYN, GAB1, GAL3ST1, GALNT13, GALNT14, GAS7, GCNA, GLRA3, GLUD1, GNAI1, GNG2, GOLM1, GPR17, GPR37L1, GPRC5B, GRIA2, GRID2, GRIK2, GSX1, GTF2I, HAPLN1, HAS3, HCN2, HEY1, HIP1R, HIPK2, HMGCS1, HS6ST3, HSPB3, ID3, IGF2, IGLL5, IL17A, IL1RAPL1, IL2RB, ILDR2, INKA2, INSIG1, ITGB4, ITGB8, ITM2A, ITM2C, KANK1, KCNA3, KCND2, KCNE5, KCNJ10, KCNMB4, KCNQ2, KCNS3, KCTD16, KIAA0408, KIF19, KIF1A, KIF1B, KIF21A, KIR2DL3, KIR2DL4, KIR3DL1, KLRC1, KLRC2, KLRC4, KRT83, LAD1, LAMA4, LAMB3, LANCL1, LAT, LCE1E, LCNL1, LGALS2, LGI3, LGI4, LHFPL3, LIMA1, LIME1, LIMS2, LMTK1, LPAR4, LPL, LRG1, LRP4, LRRC26, LRRC4C, LRRN1, LSAMP, LYST, MAD2L2, MAGED1, MAN2A1, MAOB, MAP1A, MAP2, MAP6D1, MATN2, MCAM, MDFI, METRN, METRNL, MFAP3L, MGLL, MMP13, MMP16, MMP17, MOB3B, MOG, MPZ, MRC1, MS4A2, MSMO1, MT-CO3, MT-CYB, MUC4, MVB12B, MXRA5, MYBPHL, MYC, MYEF2, MYH11, MYO10, MYOT, MYRF, MYT1, NAV1, NCAM2, NES, NEU4, NKAIN4, NKX2-2, NLGN3, NOTCH1, NOVA1, NPDC1, NPPA, NR2F1, NRCAM, NRXN1, NTM, NTN4, NTRK3, OLIG1, OLIG2, OMG, OPCML, OR4N2, PALM2AKAP2, PBX1, PCDH15, PCDHA10, PCDHA9, PCDHB2, PCDHGA5, PCDHGB6, PCDHGC3, PCOLCE, PCSK1N, PDE4B, PDGFRA, PEG3, PERP, PFN2, PGRMC1, PHLDB1, PKP4, PLAAT1, PLAT, PLEKHB1, PLEKHG3, PLEKHH1, PLLP, PLP1, PLPPR1, PMP2, PMP22, POLR2F, PPFIBP1, PPP1R16B, PPY, PROM2, PSD3, PTCHD4, PTK2, PTP4A3, PTPRK, PTPRZ1, PXDN, QKI, RAB33A, RAB3C, RAB3IP, RALGDS, RAMP3, RBM24, RBP7, REC8, REM1, RETREG1, REV3L, RFTN2, RFX4, RGR, RGS16, RHEX, RHOBTB3, RPE65, RTKN, RTP5, S100A16, S100B, SCAND3, SCD, SCD5, SCG3, SCHIP1, SCN3A, SCRG1, SDC3, SECISBP2L, SELPLG, SEMA3B, SEMA5A, SEMA6A, SERINC2, SERINC5, SERPINE2, SFRP1, SFRP2, SHD, SHISA4, SHISA6, SHISA9, SHROOM4, SIGLEC1, SIRT2, SLAIN1, SLC22A17, SLC35F1, SLC44A1, SLC7A14, SMIM5, SNAI1, SNX22, SOCS6, SOD3, SORT1, SOX10, SOX18, SOX2, SOX3, SOX5, SOX6, SOX8, SPTAN1, SPTBN1, SQLE, SRCIN1, SRI, SRPK3, STEAP4, STMN3, SYNM, SYT11, TAMALIN, TASL, TBX21, TCF12, TCL1A, TF, TFAP2A, THY1, TLE4, TMEFF2, TMEM108, TMEM132B, TMEM176A, TMEM176B, TMEM233, TMEM97, TMSB15A, TNFAIP6, TNFSF13, TNK2, TNR, TP53TG5, TPST1, TRAF4, TRH, TRIB2, TRIO, TSC22D4, TSPAN7, TTC22, TTYH2, TUBB4A, TYRO3, UBASH3A, UGT8, URAD, USP54, VCAN, VEPH1, VPREB3, WASF1, WLS, WNT7B, WSCD1, ZBTB20, ZCCHC24, ZEB1, ZFHX4, ZKSCAN1, ZNF462, ZNF488, ZNF644, ZNF831

Column: BRB3-15-e70632-s004.xlsx-Supplementary_table_19-Table_S19_MetaGenes_top_25_in_6_identified_metaprograms
Genes (23): APTX, AQP5, ATP1A2, CAAP1, DNAJA1, EGFR, ELOVL2, FABP7, GPD1, HOPX, IFI27, IFI6, KLHDC8A, LHFPL6, MGP, MOXD1, NDUFB6, NEFL, PLAA, RIGI, SMU1, SOCS2, TIMP4

Column: BRB3-15-e70632-s004.xlsx-Supplementary_table_19-Unnamed_1
Genes (25): AGT, AQP1, AQP4, ATP1B2, CHI3L1, CLU, CNN3, CRYAB, CSRP2, CXCL14, F3, GAP43, GFAP, IGFBP7, MGST1, MT1E, MT1X, MT2A, MT3, RAMP1, RCAN1, SPARC, SPARCL1, TMT1B, TNFRSF12A

Column: BRB3-15-e70632-s004.xlsx-Supplementary_table_19-Unnamed_2
Genes (25): ADM, AKAP12, ANGPTL4, BNIP3, CAV1, CHPF, ENO2, GAPDH, GDF15, HILPDA, IGFBP2, IGFBP3, IGFBP5, MIF, NDRG1, NRN1, OLFM1, PLOD2, PTPRN, SCG2, SLC2A1, SLC6A8, VEGFA, VGF, VIM

Column: BRB3-15-e70632-s004.xlsx-Supplementary_table_19-Unnamed_3
Genes (24): CD24, DCX, DLX5, ELAVL4, GPC2, MAP1B, MARCKSL1, MLLT11, NREP, NSG1, NSG2, RBP1, RND3, RTN1, SOX11, SOX4, STMN1, STMN2, STMN4, TCF4, THSD7A, TUBA1A, TUBB2B, TUBB3

Column: BRB3-15-e70632-s004.xlsx-Supplementary_table_19-Unnamed_4
Genes (22): ARC, CCN1, CCT6A, CHCHD2, DNAJB1, EGR1, FIP1L1, H4C3, HSPA1A, HSPA1B, HSPA6, HSPB1, HSPH1, IER2, JUN, LNX1, NIPSNAP2, PSPH, PTN, RARRES2, SEC61G, ZFAND2A

Column: BRB3-15-e70632-s004.xlsx-Supplementary_table_19-Unnamed_5
Genes (22): BCAN, COL20A1, COL9A1, DLL3, ETV1, FXYD7, HMGCS1, LHFPL3, NES, NKAIN4, OLIG2, PCSK1N, PDGFRA, PLLP, PMP2, PTPRZ1, S100B, SCD5, SCRG1, SEMA5A, SERPINE2, TNR
